Paper: PMC9420746
Gene lists read by software from the paper's tables and supplementary files (Rummagene). Names were converted to human gene symbols, whatever the organism studied; row order is not kept.

Column: v1.xml-Table_3-Gene
Genes (13): MT-ND2, MT-CO3, MT-ATP6, MT-ND3, MT-CO2, MT-ATP8, MT-ND4L, MT-ND5, MT-ND1, MT-CYB, MT-ND6, MT-ND4, MT-CO1
